Paper: PMC13594409 (part 3 of 4)
Source: Rummagene, which extracts columns of genes from supplementary tables. Genes are given as human symbols even where the study used another organism, and not in the table's order.

Column: IMT2-9999-e70172-s002.xls-S17-Table_S17_Significantly_upregulated_genes_in_naïve_and_memory_B_cells_from_patients_with_mild_disease_compared_with_healthy_controls; IMT2-5-e70172-s001.xls-S17-Table_S17_Significantly_upregulated_genes_in_naïve_and_memory_B_cells_from_patients_with_mild_disease_compared_with_healthy_controls
Genes (488): FRMD4A CD40LG ACOT12 DYRK1A SLC38A4 STAT5B CCSER1 C9orf153 MGAT5 ZNF625 IL12RB2 WNT3A KNDC1 FAAH2 MXD4 RPS6KA3 ACBD3 MTMR7 TRAF3 PPP1R36 SCG3 PVR SYT9 MPZL3 CLEC10A CLCN1 MYLK4 ABLIM3 ARPC4 YES1 ST18 CCNQ JAML TEX53 RNF217 SLC22A4 GATA2 SLAIN1 ENTHD1 STPG4 COP1 FNDC5 ZNF750 KDM4A PPP1R35 EYA4 BCL9L SPATA22 SUSD4 RASGRF2 GBP7 ABHD17B MTURN IRAK3 GPR179 CRIPT SIK3 MYO1D CAB39 PPP2R2D KLF12 HHIPL2 STAB2 VPREB1 PTH2R XKR6 SBNO2 IL13 CASK CMTM5 FAM107B LOXL3 COMMD10 KCNA2 CRK SBF2 MED13L AGR2 CCT6B APPL2 SLC1A1 DCST2 RAB12 HTR6 TMEM131 SLC16A8 LRFN5 BOD1 KRTAP5-11 S100Z DOK6 HSPB8 STXBP5 RGS5 MPP7 EPM2A CADM3 OMG MAPK9 SPOCK3 CP THSD7A EGLN3 EEPD1 GATA1 TCEA3 COL10A1 LENG9 ANKRD33B STEAP1B ASAP2 GNA14 AKR1E2 ATP2C2 ZNF521 BASP1 MTFR1 LYL1 GLYATL1 RAB44 CNTD1 MED12L PRR5 KRT2 GPHN GJA3 NLGN4Y CCDC192 MTMR1 C4BPA BMX PMFBP1 BRD7 FBXL17 CYP2C18 NCK2 PMEPA1 KCNC1 FNDC3A CCZ1B FOXO6 RYK CCL3 OPN3 TBX20 GOLGA8Q KLHL2 UBASH3A OSMR GP9 TRIO ADAM20 MXI1 PRB2 MAL CABP5 GIMAP7 EIF3B CD28 HKDC1 SLC9C1 VSIG2 FLRT1 P2RX5 FSCN3 PPEF1 NR1D2 NODAL FAM43A SAMD1 GPR143 PLCB1 PCLO FBRSL1 SMIM10L2A ME1 ZFAND3 LRGUK POU6F2 PCDHGA7 PRKAR2B TNFSF8 C1QTNF7 STAG1 MYOZ2 THRSP ARHGAP15 SLC24A3 TENM1 ARMCX1 MLIP NFKB1 IL40 R3HCC1L TTC9 SAMD12 A3GALT2 MAGI1 NAV2 ARHGEF18 PLB1 FGFR4 JPH4 USP43 SOS2 PPFIA4 USP9Y ACER1 CKB KBTBD11 PTX3 TUT1 TOM1L1 ZNF214 SOX12 TRPC3 CD4 ENPP7 CFAP100 TSPAN2 OR52N4 GDAP1L1 RFPL2 MTHFD1L SCN5A SHISAL2B UBE2Q1 PHF10 IMPG2 ALK SNX25 SPPL3 GLYATL1B COL9A1 FAF1 CDC50B WRNIP1 SIGLEC1 CPA6 PTBP2 GLIS3 SLC24A5 TM9SF3 CSTL1 ACKR4 LYPD1 MIA ANKRD55 HTR7 PDE7A F8A1 BTBD7 UTY ACTN1 C8orf89 PZP VWDE RFX7 GRK5 OVCH1 RFX8 CFAP97D2 OLFM1 CLDN5 MXRA8 CYP4F22 SPINK13 EXOSC6 RNF38 AKT1 PACS1 IGSF9B BCL2L10 FIGNL2 SHISA8 QKI AKT3 CHRM5 ATRNL1 METTL24 CKM LOXHD1 PNCK CDYL SMARCD2 NOX1 ASPN SMARCA1 TET3 TMBIM4 PDZD2 ZHX3 ZNF358 RAPGEF1 PRKD1 PLCL2 KCTD15 AGBL4 OR2T8 ARIH1 RGPD8 TENT4A MTUS2 SLC16A9 HECA SEMA6A FBXO39 KCNJ10 S100A1 SLC33A1 IP6K1 PP2D1 SLC36A4 KL EYA2 CLEC2L ROPN1B PRR15L ANKUB1 OR2B6 NHS AGT FNIP2 PINK1 HSD11B1 TXK MAFA COL5A3 VAT1L PTGDR PPP3CB DACT1 FAM184B ECT2L TIAM1 RGS7 ATP8B4 DLEU7 KLHL5 MAPK14 ITGB5 OCA2 TRAT1 RNF212B PPP1R3F CYP2S1 S100B MID2 TDRD1 CHST11 GIMAP8 TIMD4 DNAJC21 SPTSSB SPAG6 PRSS57 PPP3R1 IFI27 NLGN1 NME9 IL7R RPS2 CTNNA3 TDRP MESP2 GALNT1 CCDC179 IL22 LINGO3 ASB16 PDE3B PROCR VWA2 THAP11 B3GNT8 MARK1 CCL23 MYZAP AGFG1 LYN ITGA2B RASSF6 ENTPD3 SPON1 GPR61 PVALB PHACTR2 COL8A2 PEAR1 CDC42SE2 SGCG SLC24A1 E2F5 ZNF697 PPP1R42 PTCRA HIGD1B TREML1 ADGRB3 PCP4L1 EXOC3L2 HDGFL2 HEY2 ARHGAP19 SLC15A4 TLK2 CNNM4 SEC22A CC2D2A MAL2 CRYBA4 EFS CSGALNACT2 SLC35F3 NPM2 ADAMTS17 RASGRP1 NBEAL1 ZDHHC1 ASXL1 TRPM5 UST POLN SMYD3 DBP BAHCC1 UTF1 CASKIN1 VEGFC ZEB1 SPATA45 DISP1 REG4 KCNQ5 NBEA RTN1 GMEB2 PDZD9 DOCK3 TUBB8 ANKRD61 EQTN DNAI1 DCLK2 CLPTM1L HTR1F C8orf82 UGT2B15 SMAP2 DENND5B TFCP2L1 RUFY1 GP1BA STAR SPIDR CD3D HNRNPD PPP2CB PIP4K2A RLN3 GPR19 DDAH1 JAM3 IFNK SGK2 WWP2 PSCA BRAF RAB19 KPNA7 NDUFAF6 GYPE RARB ADA ASPHD2 FYN FARP1 ANGPTL2 HIGD1C CHSY1 ORAI1 CAMK2N1 CCNA1 KDM3B FBXO11 MB21D2 ZBTB46 A2M

Column: IMT2-9999-e70172-s002.xls-S18-Table_S18_Significantly_upregulated_genes_in_naïve_and_memory_B_cells_from_patients_with_severe_disease_compared_with_healthy_controls; IMT2-5-e70172-s001.xls-S18-Table_S18_Significantly_upregulated_genes_in_naïve_and_memory_B_cells_from_patients_with_severe_disease_compared_with_healthy_controls
Genes (547): VGF ETFDH ZSCAN9 LRFN3 TOX CYP3A7 NLRP3 C1QC CPT1A KLHL29 MCOLN2 MEFV ASPNAT RBM47 KCNN3 DACH1 LILRA5 MAFG TUBA1B BCL3 PRTN3 FGF2 ENDOU LRRC32 CRLF1 RGL1 FZD1 DMD B3GLCT PAK6 KIR2DL4 TXLNB C1orf122 TIGD4 YWHAH TIMP1 RAB20 ADORA2B ITIH6 SLC41A2 INAFM2 TOX2 PELI3 SPRED2 TSPAN8 KCNE5 PKN3 SLC22A1 OPLAH FBXO2 TMEM44 FOXC1 RBM15B FCN1 MRC1 G0S2 KCTD16 VNN1 FSHR KRT86 RNASE3 BIK PDK4 CA4 PXT1 ARHGEF38 COL17A1 RHOC TYROBP CXCL8 NDFIP2 NLRP12 SULT6B1 VIM IL17B LRRC4C HTRA1 CLNK HLA-G RPRML RGPD2 CPLX3 LYPD2 KCNE3 GINS2 HTR2B MEOX1 CTAGE6 B9D1 SLC36A3 FCER1G B4GALT2 OAF DAAM2 PCDHGB4 NTSR1 DGKI SIGLEC7 FNDC3B APOD HBQ1 ARHGAP24 PRDM1 PTPRN KCNE1 VOPP1 VASH1 FAM187B TNFSF9 LGALS9C ADAMTS19 IFITM10 BMPR2 ABCA9 NID1 SPINK8 VIPR1 ABCC11 DUSP15 MCM10 TESC CCDC85C FMO3 BCL2 CST7 HK3 PCDHGB5 DMKN GABRA4 ZWINT S100A4 CEACAM8 PJVK TBX15 ORM1 DLG2 NME8 FAM114A1 NDRG4 LRRC31 CEP55 S100A6 RABL3 GZMA CEACAM3 SELPLG SEMA6B SKA3 TBC1D2B HCAR2 LCT MMP9 KCNC3 C6orf52 ID3 CPED1 PFN4 TRIB1 CEACAM6 PRF1 FCRL4 ZNF534 RRAGD CHRDL2 CCL25 ST3GAL5 DSG3 BIRC5 EFNB2 CYSTM1 TRPV4 XCR1 MCF2 FCGR3A DHCR24 CHST13 PHF19 IL1B TNFRSF1A SLAMF7 PRRX1 LRRC17 DGKG SLC1A5 CDC20 PCDHGB7 GLRA3 EFHD2 NFE2 CNGB3 PKMYT1 PBK C1QA CDKN3 KCNK9 TNNT1 KLHDC8B VMO1 RAB13 SYT1 SH2D2A HSPA12B SH2D1B ATP1B3 SDC1 HP CREB5 GAS6 TBC1D8 GABRB2 DLL1 UBASH3B UGGT2 RCN3 MYB LPL NCAPH VEGFA NECTIN2 SRXN1 BBC3 SSMEM1 ADTRP RAPGEF3 FZD8 SYCE3 GABRA6 FPR1 PADI2 MAPK11 EPAS1 VSIG4 PPIC SLC1A3 LRRIQ4 HES4 MS4A6A COL9A3 PRAM1 MT1H LRRC72 CHMP4A KLK15 GYPB SAMSN1 HYAL2 GPR34 ARHGAP23 SFMBT1 TPGS1 DDIT4 DAB1 SLC49A3 TPX2 CRYM CXCL2 FAM20C TBX21 TTYH3 ENPP2 HBZ RXFP2 STX11 ERN1 NCS1 MCEMP1 PDXP GFI1 ZMYND15 ATXN1 CEMIP2 ROR2 BMP8B TMED7 GP6 C17orf78 BMPER MSMP TMEM63C ABCA6 FXYD6 ANPEP PHLDA3 ESRRB CDCA2 RRM2 TMEM240 CYYR1 CAMKK1 DST APOBEC3B HTRA3 DOCK5 PIP ASIP ADAMTS2 TGFBI ABTB2 NR2F6 CLDN23 ACAA2 FMNL2 SIRPD AHSP KCNH2 EIF4A1 SERPINA1 C10orf105 VCAM1 TREM1 SLA2 APOBEC3H EVC SLC12A3 ZBTB6 CD63 ADM ACOX2 SH3PXD2B MNMIP1 FMOD GAP43 SPINK4 EFCAB9 SLC6A8 CNR1 PRDM16 CHPF ACTA2 LATS2 EME1 KIF20A S100A11 PANX2 GZMH TMEM200B FCAR SLC25A23 FSCN2 CYFIP1 NCAPG CCDC195 ASAH2 ADAM29 DUSP5 TFEC PFKFB4 PYHIN1 BMP8A KRTAP5-2 MAST4 HSPA1A ELL2 NEIL3 GPRIN1 RSPH14 SECTM1 ECPAS ASGR1 GPR162 SLC9A2 FRRS1 SNAP25 KIR3DL2 PCDHGB1 SEMA3G DENND6B ADAMDEC1 SFTPB ITPKA RXRA CAVIN3 HACD1 LGALS1 GREM2 NEO1 ANXA3 CDH23 ALAS2 FAT2 TBC1D30 ANGPTL6 SERINC4 DCC RIBC1 TAS1R1 C2CD4D ARL2 RTN4R NOD2 SLCO4A1 FGFBP2 SMOC1 BMPR1A CABLES1 BCAR3 THSD8 QPCT SSH3 SMARCD3 LDB3 LGALSL PRSS51 TESK1 ACOXL DNMBP RTP5 HOMER3 CNIH2 ID2 STAB1 ATF5 C1QB CSF1R FBXO10 DKKL1 BSN SPRY2 BAALC KIR3DL1 LRP8 KLF11 OR52N2 SIGLEC9 TGFA BFSP2 COL5A2 CCDC83 SLC39A12 SRMS CCNE1 COL4A2 MGST1 KLHDC9 ZBTB12 DEPP1 FRMD4B MYOF HJURP TMEM255A MAP6 CDC6 ZFP57 EPB41L1 PDGFD C5AR1 ECHDC3 CD274 SULF2 ODC1 SKOR1 WIPI1 TK1 HOXA3 EMID1 MDK IL18R1 FASLG SPRED1 KIR2DL3 CLDN2 MARVELD1 PLXNB2 C22orf23 PTPRQ GNA15 KLK2 REEP1 CD33 UNC5A CCDC68 SUCNR1 GJA9 GSPT1 KLF14 GRAMD1B WEE1 PDCD1 LRRN1 PLAUR OTOGL TNS3 KIFC1 AFDN MYO3B EXO1 PTGFRN SLC25A29 NPDC1 FLT3 HIC1 SLC45A2 TEX38 PTPN12 GDF7 PLXND1 AURKA RAP1GAP NT5DC2 ETS2 FGF22 SAPCD2 SHISA3 SLC11A1 HTR4 SPATS2L IGSF3 EEF1AKMT4 LYZ GAS7 ROR1 NDUFA13 ERICH2 VSTM2L PCDHB9 ARHGAP44 BMP6 LRP1 PTGDS LMOD1 OSCP1 UBE2C TROAP PCDHGC3 ZCCHC24 CACNA1E PPARG CASP5 RGS13 ZNF804A TDRD9 SYN1 MTCL1 ACSL1 CH25H RASGRF1 FAM20A DSC2 PIGR ASPM KRT81 AIF1 ALDH1A2 AMPH SRGN PARD6G ELOVL2

Column: IMT2-9999-e70172-s002.xls-S22-Table_S22_Significantly_upregulated_genes_in_monocytic_myeloid-derived_suppressor_cells_from_patients_with_mild_disease_compared_with_healthy_controls; IMT2-5-e70172-s001.xls-S22-Table_S22_Significantly_upregulated_genes_in_monocytic_myeloid-derived_suppressor_cells_from_patients_with_mild_disease_compared_with_healthy_controls
Genes (365): PIEZO2 EMID1 NEURL2 GALNTL6 CAVIN1 PMP22 LOXL1 SPON1 PLTP LRRC34 CPA3 CCR3 ZC3H12B TAS2R20 TNFRSF21 PREX2 FAM81B RPS10-NUDT3 MAP7 RHOXF1 PALD1 GPC5 SPOCK3 SPRED1 CD109 AVP SH3BP4 ADGRB3 PPP1R14B DYNC1I1 NFIX KDM5B TMEM98 PMEPA1 SGIP1 RBPMS DRC8 SYTL4 NBL1 NPR3 HACD1 PIR PDZK1IP1 GCAT ZNF711 INKA1 CCR1 NEGR1 ARHGEF18 SHB CCDC71L MYLK4 TBC1D12 CDCP1 STAC CTNNA2 ADGRG6 CDKN1C C1QTNF4 PTGER3 PPP1R9A ARHGAP42 ZMYM4 TMPRSS9 SLC45A3 CALCRL POLD3 POMK BCAR3 IFIT1 BMP6 TSPYL5 C9orf43 PCLO IGLL1 SMIM1 GNA14 GATA2 TIMP3 SYT1 NYNRIN LAPTM4B GRB14 SHANK3 CPB1 BEND4 HOXB5 HILPDA TMSB4Y MAK ARHGEF40 ZG16B PRKG1 TLN2 ZNF418 SOX12 PBX1 RUNX1 TRIP13 RHOBTB1 NLGN1 PKIG CHRM3 DHRS11 SERPINE1 CCNG2 NPTX2 NEURL1B TOM1L1 OR2T8 EXT1 FGD5 ARHGAP23 LYPD6B CCNA1 DNLZ PRSS57 HEMGN RTN1 SCCPDH COL5A1 WASF1 SMIM24 SERPINI2 STON2 THRB MAMDC2 PRKG2 PAWR CALN1 SIGLEC14 ZNF135 RAB9B SERPING1 MYCT1 PYCR1 DCLK2 DYRK3 PLCB4 FBXW9 MITF CDH9 TMEM121 FHL2 PLS3 WDR17 ZNF768 CTPS2 FAM171A2 UNC13B NUTM2E PRTG MEF2C EFCC1 KIF7 NIPSNAP3A RILP DLK1 MFSD2B HSPG2 GBGT1 MEIS1 XIRP2 EPCAM CCZ1B IFIT3 COL24A1 ROBO4 ANGPT1 HOXA7 ASB9 EBPL FNBP1L LIMCH1 DSG2 CRYGD CDC42BPB MPDZ TOX2 IL33R TMEM163 ZDHHC23 GPR173 ABHD8 KLF1 ARMCX1 LRP12 DNMT3B PPP3R1 CACUL1 PARD3B SDCCAG8 ADRA2A PROM1 EGFL7 CACNG6 SLC25A27 CNRIP1 ESR1 SDC2 PHKA1 LCA5 ASAP2 TPRN CPED1 SCMH1 DPYSL3 NUDT4B KIT HBQ1 CNTNAP2 C1QTNF3 BAHCC1 GUCY1A1 PRDM16 GSTM5 CD200 ECI1 VWF APOM ARMCX2 CDH4 KCNMB4 TTLL7 TSNAX MS4A2 AREG ZC3HAV1L FCER1A KHDRBS2 UTY S100Z ADAM28 ZNF334 TNFRSF19 EREG TXNRD3 IL1B RASAL2 EIF1AY IGF2BP3 DOCK1 CACHD1 TRIM6 SERP2 MEST LURAP1 SNCA CEP112 CHN2 ANK1 EHD2 FANK1 CMBL KLHL13 SLC39A3 USP15 HSDL1 UCHL1 C19orf81 PALM SAMD13 RYR3 GNA15 PLEKHM2 SPRY1 CCDC51 NREP MTURN NUDT11 CDK15 ENPP3 EMCN FAM124B TCEAL9 HDC CDH2 C11orf71 ENPP2 CGREF1 APOO ARHGAP22 PDZD2 ARHGAP32 NBEA ZNF185 PSD3 BEST1 RAPGEF2 CCNYL1 MPL BCAT1 VWCE EPB41L3 ICAM4 RHEX EFHC2 DYTN CLEC11A MEIS2 CBX2 ALDH1A1 BAALC SH3BGRL2 MMP2 HOXA10 MDGA2 CYTL1 GLRX5 DNAAF3 ATXN7 MMRN1 SULF2 ZNF320 MKRN2OS ARHGAP6 AKAP6 HOXA5 KRT18 SLC8A3 ZBED3 SPOCK1 NKX2-3 SLC35D2 DNAJC12 ABCC1 MEX3B SMARCA1 HOXA6 PLEKHA7 PRSS3 ITGA2 DEPTOR CMPK2 CXCL3 CRISPLD1 GCSAML SORD MNS1 TNFSF11 STAP1 COL14A1 SETD9 KCNK17 SERPINE2 YRDC GNAI1 ST18 LHFPL6 CACNA2D3 STK33 CKB CAPN11 SLAIN1 ZBTB8A CA1 CRHBP RSAD2 LDLRAD2 TRIM58 PRR15 FGF13 CCDC171 TMOD1 SLC5A10

Column: IMT2-9999-e70172-s002.xls-S23-Table_S23_Significantly_upregulated_genes_in_monocytic_myeloid-derived_suppressor_cells_from_patients_with_severe_disease_compared_with_healthy_controls; IMT2-5-e70172-s001.xls-S23-Table_S23_Significantly_upregulated_genes_in_monocytic_myeloid-derived_suppressor_cells_from_patients_with_severe_disease_compared_with_healthy_controls
Genes (335): ZYG11B PF4 CRLS1 POLE4 ADM MND1 NPIPB3 SMC2 METTL21A ATP6V1A RXRA WDFY1 NDC80 TTF2 SNX14 METTL22 GMNN IL10RB HOMER3 FOXK2 RPL27 TRAPPC11 STIM1 PPP4R2 ZNF106 POC1A LEMD3 SLC7A8 CENPO GPR141 RAB5B LTB4R SPNS3 NUSAP1 MOSPD1 PPP3CA PGM1 DCAF10 CRK RSPO2 TMEM60 MISP3 SLC37A3 RAB43 ANKUB1 VNN2 SH3PXD2B RRM1 NIPAL2 EFCAB5 ITGA7 ZNF281 FAM20C ABHD2 ZGRF1 AP2S1 SLC8B1 CLEC4A SCN8A RAB5IF RBX1 WDR62 PGCKA1 RNASEK SNX13 NDUFA13 HBG2 CDH23 PAQR4 CNTNAP3B PARL GALNS TMEM216 SLC43A3 AUNIP STK40 SFTPD RGCC MYO1B CHMP3 LHFPL5 PDHA1 ROMO1 STEAP3 LIPN ARHGAP11B RCHY1 GLB1 SLC27A6 ARPC2 TMEM158 ZNF770 FAM177B SLC25A10 TMEM131L PPP1R3B CHUK TMEM87A BCL2L13 DNAJC5 MCM8 KIF20A FCGRT MCF2 SERINC2 MS4A4A EXO1 COX5B TK2 CALML4 MYCBP SRGAP2 SPG21 CLEC1B AGL VMA21 VCAN SLK KCNQ5 GNB1 SIGLEC9 HCAR2 KNSTRN NINJ2 HACD4 NPC2 AVL9 SLC25A44 MAN2A2 SLC68A1 APMAP TBC1D2B ITGB3 TYW5 SPATC1 TICAM2 SNRNP25 GJB6 MICALL2 HMMR DDIAS IPCEF1 PRR11 FAM110B VPS53 NUP214 PHKA2 DMC1 SLC35A1 KIF24 PAK2 VAMP3 DNAH17 TLR5 GSR RPL23 PPP2R2A TOPBP1 RAC1 LRRC25 RALGPS1 STBD1 VBP1 VAT1 PJA2 ERCC6L ST6GALNAC2 PPBP TCF19 CD33 TMEM185B IL4R PSMA2 PTBP3 ATP6V1C2 GLIPR2 MYO7B MAP3K21 ZNF784 NNMT RUBCNL COX7A2 CCNE1 PPFIA4 NDUFB1 EBLN2 CDCA3 CDHR2 CPNE4 IER3 TMEM255B NATD1 SLA STX7 CBL TM2D1 PRDX3 PLP2 CENPN CD164 ARL8B DUS2 RDH5 TMEM45B RPS17 ESPL1 TMEM254 C7orf25 STAB2 OSTF1 C1QTNF7 TMEM272 PCMTD1 ADCY3 RGPD2 PSMD5 SLC16A14 NEBL NXF3 ARAP3 PHF20L1 TMEM38B PARD6A TRMT6 GNG5 MIER1 GALNT2 MATN2 CENPA ACTB SPAG4 FGR GFI1 MELK SPAST TSPAN16 PLK1 PSAT1 FBXO43 RGL1 COX8A CCDC22 XYLB TRIM13 TRIOBP RNASE4 CD58 MMEL1 NCAPH TG CNIH4 PRKAA1 RAB20 DTWD2 SPC24 GINS1 NIN AP3S2 SNX27 FIG4 WDR83OS CKS1B TP53I11 TMED8 ZNF100 SEPHS2 ZNF33A CHEK1 RANBP9 DYNC1LI2 AREL1 PARP4 LAMTOR4 ENO1 FKBP15 ORAI3 COX17 VCL MYOF EHHADH PGK1 G6PD MYRFL HSD17B11 RRAGC MRPL53 ATP6V0E1 APPL2 UQCRH MYOM1 WBP4 EPC2 STAT3 CNGA4 TNPO1 RNF175 FAM114A1 OVOL2 KREMEN1 PLPPR2 F5 STXBP2 CDKN2C CHCHD1 GDAP2 CA2 RHOT1 P2RY2 RREB1 UBE2T IQCB1 MGAM2 SEC11A UBR5 SERF2 ITIH4 MFAP3 SUCLG1 TRPS1 PLCH1 C9orf72 TREML1 CDK2 ZNF407 NDUFB3 IFITM2 KLHL18 INAVA PRKCD DNASE1L1 PTGR1 CPM GABARAPL2 WDR76 TGFBR2

Column: IMT2-9999-e70172-s002.xls-S26-Table_S26_Significantly_upregulated_genes_in_classical_monocytes_from_patients_with_mild_disease_compared_with_healthy_controls; IMT2-5-e70172-s001.xls-S26-Table_S26_Significantly_upregulated_genes_in_classical_monocytes_from_patients_with_mild_disease_compared_with_healthy_controls
Genes (1869): NFIA KCNK1 CRAMP1 SLC25A13 GPR19 SLC12A6 SMPDL3B CATSPERE RSPH10B2 RPS10 OR6N1 PDE4D FNIP2 CEACAM6 KIAA0319 CDC42SE2 RGS7 TANGO6 FBXL17 PARD3 EPHA6 SLC4A11 RRH ZNF311 SFMBT2 TMPRSS9 FOCAD YIPF7 RANBP9 TLK1 ASPH MYRIP PDE8A RGS5 ENDOG LPAR1 NUTM2E CSNK1G1 NRCAM SPATA21 FAM217A NOS1AP ADNP MEGF9 MS4A3 HKDC1 LARS2 SGMS2 IMMP2L PRKN ZNRF2 UQCC1 NR2C2 ADARB1 ZNF155 MAP2K4 DNAH8 ME1 MYBPC1 EXOC4 PKP4 LPP PTPRQ SPRED1 RAPGEF2 DRC2 ITGB6 NPIPA7 MREG FBXO34 FREM3 STPG4 WDPCP PRIM2 SV2C STRN3 SNAP25 VSTM2B NRF1 CEPT1 PPM1B PBX3 ZSWIM6 DISC1 AGBL3 DOCK9 SIPA1L3 UCHL1 BIRC6 MEIOB GALNT14 FANCC AMPH LYG2 SORCS2 RFLNA UPP2 BTLA SGIP1 SNX9 SPTLC2 WDR7 C1QC DRC11 TPST1 PRPF40B PPP1R12B MON2 ACER2 CCNY TENM3 SLC27A6 TMEM144 MYO1E CCDC71L HIGD1C SBF2 CDYL PPP1R14C PLS1 VPREB3 PDGFRL HEBP2 UBE2H TRAF3 TAB2 PENK RYK C1orf115 IPO11 RHCE SOX5 ALYREF ALPK1 ZDHHC11B UPK2 HCRTR1 ARG1 GJA9 NFAT5 EDA MACO1 ITCH VWA3A STAU2 FAM89A PROSER2 SGMS1 CBFA2T2 TMEM267 PITPNA FRMD4B TBC1D22B SLCO4A1 NT5C1B ANKRD31 WBP2NL DACT1 RALGPS2 SULT1A4 CASKIN1 VWA2 FNDC3B SNX13 ANKRD34B MARK3 LMTK1 COG5 RABGAP1 ATXN1 TIMP4 MAPK14 ZFAND6 FOXK2 MYO1H MID1 GYS2 NDUFB8 SPRY3 MGAM2 INVS MVB12B TPK1 COX7B2 RBM11 P2RY10 TMTC1 SASH1 MAP4K3 SLC33A1 C14orf39 POU6F2 DGKG TEX2 NPIPA8 SEC22A CHN1 GNA12 TSNARE1 LDLRAD3 GJC2 TNFSF18 NR3C2 KIAA0232 ALDH1A2 CDC42BPA BCL6 LCT SVIL CDC45 RPS10-NUDT3 CPNE8 BIN3 WDR88 MME LARP4B MKRN2OS ARSI ANKRD55 BACH1 ADGRL3 TAPT1 TAS2R20 TYW1 KLF14 ZFAND3 SMAD4 TEX46 KCNQ1 SLCO3A1 KCNQ4 MINDY3 CACHD1 PRKCB TM4SF20 NKAIN1 GDAP1L1 DYSF SH3RF3 KLHL5 TDRD3 KYNU GAREM1 XPO6 COL26A1 GATAD2B ANGPTL1 FZD6 THRSP BCL2L2-PABPN1 NCOA2 PKD1L3 SHOX2 SIMC1 RNF169 USP12 PRTN3 ATAD2B SMYD3 RABEP1 DAB1 SPPL3 AQP11 KDM3B FBXW7 RUFY3 MYBL2 BMP6 CLRN3 PLXNC1 CCDC175 CYP3A7 UBAP1 CEP192 PLA2G4A SFMBT1 FAF2 PTPRA HIVEP1 MCU KIF13A KCNK5 TEC PLCL1 LMTK2 OR2B6 JCHAIN POLE2 HIPK2 BMX TMEM117 TSR3 SMAD6 DEFA3 TTLL11 GCNT7 GALNT7 ZNF652 CDK8 TIAM2 CHRM2 TMEM135 ST8SIA4 CLIC4 NTRK2 DIAPH2 TRPM5 PSEN1 COPRS CRISP3 MSRB2 SERPINC1 OSBP2 TMTC2 EPS15 MFAP3 NTNG2 ST18 SPDYE4 GMDS TNPO3 LMBR1 TRIM62 ZFP91 ANKRD33B SCGB1A1 PPP6R3 TBC1D5 NDUFA13 ANGPTL2 IRAK3 RAB19 PSMA2 CDK6 PHC2 UBTD2 NAP1L2 STX19 CACNA1D ZNF708 UBE3C FSHR FAM209A MMP21 TMEM238 EQTN CACNG3 CD200 HMCN1 SERINC4 C4BPA PHF21A PDC ELF2 C3AR1 EPB41L4B MATR3 IL5 NAMPT ABCA3 GRPR KIF2C RPS6KC1 WWP1 BAIAP2L1 DYM SLC5A4 ANKUB1 COP1 VMP1 LIN52 AGO4 SLC27A4 FRAT2 NR6A1 TEKT1 LYN SLC6A13 RAB3C RHBDL3 SEC24B PHEX CEL EIF4G3 GAS2 GATAD2A CHRND XG TMEM132D B4GALT5 CACNA1I EVI5 TET2 MCTP1 OLFM4 KITLG MANSC4 TMOD4 FCGR3B PGLYRP1 SLCO5A1 AHCTF1 TESK2 RSPO2 LRCH1 GPD2 SDK2 MGAM NKAIN4 COL21A1 SCFD2 PGA5 TMEM164 KLHL13 ETV3L ACER1 HUS1B TRPS1 ANKRD6 PLPP3 SPATA32 STXBP5 WNK2 ALDH1A3 DTNA ZC3H12B TBL1XR1 BBS9 SP3 SNTB1 HS2ST1 WRN FAM89B FAM171A2 ZDHHC20 LRRN1 PELI2 FAM107B DAO KCNV2 PRKCG NSMCE2 ARL15 PACSIN2 CHKA BOLA2 CENPP RLN2 RRP36 SLC10A6 CLTCL1 STOX1 OR1F1 ITSN1 ATP11C TSPEAR TRIM74 DOCK5 ITGA7 LAMC1 CSGALNACT2 PYY KLHL10 ARHGAP15 UPK3BL1 PRRT1B PLAC1 ZNF410 IQCH DUSP16 U2AF1 FAM228A NUBPL TMPRSS15 VPS13D PTPRJ TRIM55 ANKDD1B ALCAM MYOT ST6GALNAC6 NBEA EXOC6 B4GALT6 FHOD3 ADGRB3 HIPK3 RHOXF1 ACBD3 GREM2 SOS1 JARID2 ATP12A PKD2 EIF3CL MS4A4A PLPPR3 MKLN1 LRBA FBXO39 FGD4 MED27 PRKAG2 FN1 PAM C1orf167 ZFYVE9 ZXDC RLF OPN3 NEK10 CTBP2 IGSF9B FRY ACVR1 ITGB3 RCOR2 NT5C2 CELF2 SPATA12 MMP24 MIPEP IL20RB QTMAN KLHL2 MTMR3 MAP3K5 MTMR1 GIGYF2 ZNF565 TRERF1 GIPC2 LANCL2 INO80B TXNL4A TLL1 TXK IFI27 FAM20A AUH FYN SEMA3C FOLR1 NMU WDHD1 EFCAB8 MTFR1 FAM184B SPIDR OOEP CLASP2 ANO5 COL4A3 CPA3 TG NICN1 MBD2 MUCL1 C11orf42 ST6GALNAC3 PIK3R2 KIAA0825 TBC1D30 ARMH4 LHFPL6 NUP98 DIO1 CDK19 TM9SF3 NAV2 RLBP1 SUMF1 SCN3A PTPN12 HOXA4 GDF5 PCP4L1 SH2D4B SLC26A7 ABHD17B COL23A1 NPIPB12 ATP11B SNED1 LSMEM2 CFAP57 RAB11FIP3 PSMA8 STAB2 GPR42 RUNX1 PCOLCE2 ALPL XYLT1 RFX3 UBE2K VEGFB PDK3 RAB22A MYO5C ABCF2 CPLX2 MAPK1 SPECC1L MTMR8 ILDR1 SLC36A4 CFAP47 C13orf42 VPS8 USP34 ANK2 NME5 EGLN3 RGL1 SPATA18 NACA2 NPIPB13 ZNF438 CFAP58 ITFG1 CLASP1 OIP5 BRAF DPYD CRK ZBTB7C SSH2 PDLIM4 CASTOR2 EEF1G WNT3A GMEB2 CTDSPL2 CFAP77 TUSC1 LRRC9 ASPHD1 ANKRD13C BAAT SLC2A12 SPON1 NEURL2 TRAPPC10 TANK ADAM17 LIMK2 CNPY2 SSBP2 TMEM200A MICU3 NLRP7 ELP4 CENPA ZNF718 NR1D2 TBK1 FKBP1B KCNE2 CITED4 MZT2B RAB1A MINDY4B TBC1D23 SLC35F1 HIPK4 OR2T8 IL15 HIGD1B HS6ST3 SNX24 SLC35F5 LONRF1 SLC27A2 LPGAT1 SAMD8 IDI2 TEAD3 METTL24 OVOL2 LCORL LIMS3 BICD1 FNDC7 KCNMB4 CP FLT3 KCNK13 RASA2 CCDC3 TENT4A COBLL1 PHLPP1 SLC38A9 NNMT PCCA ADAM19 CPHXL KLHL14 SHLD2 JDP2 CXCL6 HELZ ERBIN ZEB1 DPYS ASXL1 LHFPL4 SGPP1 OSBPL9 VKORC1 ITPR2 TEX52 DGKK ICOS SGK2 NRG3 ARIH1 ECSCR PAG1 MCF2 PDCD1LG2 TMEM131 PUM2 ATP8A1 HESX1 SH3RF1 CLU KCNT2 DENND4A SHBG EGFLAM HTR2C LRRC37A3 PPP1R14B CA3 HDAC4 CXCL13 SESTD1 SYCE2 ZNF609 RSRC1 ABR VPS13B GPC1 CACNA1E CORO2B RDH12 LEFTY1 EPB42 C5orf47 XKR6 CACNG6 REC114 URAD NODAL ATP9B PDE7A DCDC2B FILIP1L PRRT4 SYNDIG1L MCM9 PDE3A CAMKMT CNTN3 SNORC SYNM VAV2 ZNF852 NBAS DOCK8 CXCR5 GRIK5 STK3 MAMDC2 ANKS1A PPP1R35 SYT9 SATB2 FLVCR2 KCNK9 APOO DLG2 HECA DEGS2 BRD1 BEND5 STK39 APPBP2 FZD8 CLYBL PUM1 CAB39 LRRC8D TSHZ2 TRPC1 EVA1B GPR21 DNER TCF7L2 ATXN7 ARHGAP26 AREL1 ANKIB1 FRRS1 TEX53 PAN3 PIK3C2A TUT7 PDZD2 MOXD1 PPP1R3F SPIRE1 NLK NDST2 AGTPBP1 SYT6 KIF13B AOX1 MS4A5 PPM1L NFIL3 SHB EID2 SLC45A2 OVCH1 TENM1 VPS50 OIT3 MEP1A CPNE4 PARP4 TFCP2 WDR64 SMURF1 IL19 RASAL2 BTRC PIK3CA VPS54 MAP2K5 SAP30 EXT1 ADNP2 CNOT4 CBFB CHN2 SMAP2 CAB39L WSB2 PLSCR4 HOXA9 SIRT1 SYT1 LIPJ IL1R2 PPP2R2A GPR156 COL22A1 PIWIL4 SLC9C1 DKK3 ISM1 PPM1H UNC5C ZNF654 WNT11 CATSPERD UBE2E2 ABCA4 NELL2 SHISA6 TMEM65 RAB39A DENND1B LRP4 CMTM8 ATP8B1 AQP8 AKAP14 RBL1 FAM222B CLC FHIT CCDC194 ANO10 GPATCH8 HSPA14 BTBD7 GYPE MTM1 DNAH9 TMCC1 SOCS6 HECTD4 PTGFR CKMT2 PDZRN3 RELL1 SLC35F3 ACVR2A LOXHD1 EVC MTCP1 DGKH C1QB FBXW4 RIMBP3C CDKL4 DNLZ PDXP LMAN1L MB21D2 RUSC2 TYW1B PDE9A TBL1X CAMK1D AXIN2 XPR1 SPDYE1 GALNTL6 FBXO11 RALGAPA2 ZHX3 GRIP1 MMP2 IQGAP2 AUTS2 RNF212B NEK7 CCDC134 KCNG2 PPARG KCNIP1 RAB12 CIB3 FMN1 PLPP1 RNF38 PARD3B GBE1 EYA4 ADCY9 SLFNL1 ARHGEF5 NEXMIF USP25 ZNF148 PPP3CA UNC5D LRMDA MID2 RAP1GAP2 GRIA3 PPP2R2D SLC2A13 ZFYVE28 RARRES1 CATSPERT FRS2 TMEM121 PIK3CB DACH2 CEMIP2 RNF24 SIAH1 VTI1A TBC1D15 TEKT5 TEX28 PXDNL ABCA13 TMIGD3 PWP2 MAN1A1 TEX38 TSHZ3 TNFSF4 ATP11A DENND5A PIK3R5 OCA2 GRB10 DCST2 TMEM170B ZFP2 AZIN2 PIAS1 FBN2 PLEKHA7 R3HDM2 SUPT3H SMCO2 TMEM158 MSH3 CLIC6 LHFPL3 ACOT12 TRPA1 ACMSD SPAG6 TNRC6A SCAF8 CNGA4 TERF2 CC2D2B RREB1 SCFD1 GLIS3 SLC1A1 C4orf36 OCM HERC1 FRAS1 ALK HSPB8 OVOL3 PDSS2 HSD11B1 PACS1 XRN1 EDAR R3HCC1L COL17A1 EXOC6B DKK2 B3GNT5 C12orf56 ZRANB3 NCOA1 GNB1 C3orf22 ADGRG3 PPP3CB SNX15 CELF6 SLMAP ACP4 UBE2M CMYA5 PPM1E ACSL1 UTS2R USP24 WWOX SPTBN2 CNGB3 EYA3 ENO4 HOXA10 LONRF3 TCN1 UBE2W COMMD3 EPX ANXA3 CDK17 SLC39A8 PKIA ERCC8 GLRA2 CHMP4A CDC14A CXCR1 MGAT5 KIAA1958 STIMATE SAP30L ZCCHC7 VAT1L IRF9 RAPGEF1 ESRRB NDUFC2 SNX29 LRRC17 PTEN C9 FBXL13 PLGLB2 ESR1 PRKCE KDM6A BMP2 RPTOR SPOPL CERS6 KCNS3 SMARCA1 IGF1R ZNF878 TBC1D16 NUDT4B PIBF1 BCL2 MORC2 CD177 TMEM200B MALRD1 ECI1 RHOU DLGAP1 HLCS CA10 NDUFA7 CCZ1B BTNL3 FAF1 SDK1 TDRD10 DEUP1 CDYL2 RBFOX2 COL5A2 APOBEC3B UBR1 MSH4 C2orf81 DLG1 PI4K2B PCBP3 ZNF644 MAP2 JAZF1 PEG10 REV3L CCR3 RNGTT RNF111 AVEN IL7 KCNQ5 CXorf58 SLC71A2 LMO2 CTNNA3 UTRN GPR87 CAMK4 SERPINE3 ABTB2 RYBP CPB2 ETV6 MAP3K2 CFAP61 CYP19A1 MPP2 KDM4A EFCC1 CCDC91 FRMD5 PHACTR2 PMF1 EIF4A1 HPGD ARMC9 AMZ1 PLCH1 LYPD1 ZMYM4 ITIH2 ARPC1A OSTN MAML3 UBE2R2 QKI ALPK3 BICRAL VKORC1L1 OR52H1 IMPA2 AGFG1 LRGUK TFAP2E C17orf78 ANXA10 FA2H RRAS VSIG4 UBASH3B ARHGAP42 RABGAP1L GRIN2D YRDC ACER3 PRKCA HTR4 FMNL2 SLC22A1 MAOA TXNDC5 CRB2 DYNLRB2 RABGEF1 CCDC192 SCMH1 FIGN ERC2 XKR3 BMPR2 NLGN1 DIP2B CLEC16A GLT1D1 MUSK TLR2 ABHD17C GRHL3 ERG CDK14 KLHDC10 ADK CUBN USP43 ADAM21 STIM1 RAB4B SLC9A8 ZNRF1 CCDC73 ANGPTL5 COMMD10 FAM193A EZH2 ELMO1 PCSK5 SYNPR POMK INHBC KCNMA1 DIABLO SLC35D2 ZNF608 TASP1 NKAIN2 INSL6 RASSF3 CPQ PLAC8L1 KDM4C XKRX STON1-GTF2A1L TTC27 KDM7A REPS2 CA8 SPRED2 PLEKHM3 SPOCK1 TCFL5 TET3 PICALM DACH1 SLC22A15 ZCCHC2 NPIPB3 NCOA6 HFM1 PDE1C MOB3B NCOA3 RAD51B LRRC39 DNAI1 GALNT8 RHOQ SMG6 GRB14 DSC1 SLC24A3 ADAMTS19 TLE4 AEBP2 PRKCQ CCSER1 GRIN3B DENND6A KPNA7 TP53TG5 ARID2 SOS2 TLK2 FAR1 ADAM20 ITGA9 TSSK3 FBXL20 CDV3 ZDHHC17 PDS5B GPR176 FBXO28 ATG7 FBXO10 HOOK2 L3MBTL4 CAPN3 EVC2 PDE2A KMT5B SORCS3 SIK3 CFAP161 AFF3 WDFY3 DDX4 GPR160 WDR70 RHBDD1 WNT6 CASD1 NPIPB8 ZBTB16 ARHGAP39 CSGALNACT1 ARMH3 KIF1B PNMA6A GPS2 NCAM2 RAPGEF5 WWP2 RRAGD ZNF254 TMEFF1 MESP2 ZBTB46 MAP3K19 MICU1 KRABD1 GAB2 ZNF169 ZC3H12C ZNF251 SUFU XRCC4 SLC8A1 ANO2 MEF2A UBR5 TPRG1 PELI1 LDLRAD4 NRL RUMY3 TNFRSF17 AQP9 THADA DAAM2 SEL1L2 ATF6 PHTF2 ANKRD17 ACVR1C C1QTNF7 SLC23A2 PRR15L CRMP1 PVRIG SLC39A11 THSD8 UBE2S ERC1 FOXH1 INPP4A LTF SLC45A4 KCNE1 ANKRD44 TRIM9 NPPA NBEAL1 FOXD1 MAPK8 GPHN GRK3 KLHL20 ZSWIM5 CAPN14 PLCL2 AMBRA1 MS4A4E ZNF777 ARID1B FAR2 ACVR1B MAP4K4 ATRN PTH2R ERCC6L2 NGEF MPP7 MCTP2 ZNF730 KIF4A KLK14 WDR26 TMEM131L TNFSF12 SLC5A11 HPSE2 CBL URI1 PALD1 ACACA ADGRL2 DOCK4 ZEB2 RIC1 CD163L1 JADE3 TRIO FUT8 CHST11 TAC4 GLI2 AGT TXNRD1 DEFA4 F8A1 DOCK2 C19orf18 NHSL1 MEP1B GPR135 CUX1 USP50 EDNRB NUMB KDM2A ADAMTS3 PRSS3 PLCB1 SIPA1L2 STAM2 OPRM1 TNKS ARL13A SYNGR4 NPIPB6 SLC9A9 ARHGAP19 HSD17B3 DRC11L PTPRR GLT8D2 C12orf42 NLGN4Y FDX2 ACKR4 STK32B EYA2 ZNF804A SLC9A2 LNX2 RFX7 WEE2 SPDYE2 GNAQ KL KMT2C ZHX2 ANKRD2 CNTN5 MRPL12 CCL7 BRINP1 KLHL8 MAML2 CDKAL1 FRMD3 EPB41L5 RPS17 SRPK2 ZNF670 CA4 MUC13 SLC60A2 IFNAR2 UTY SMAD1 GPC3 RSPH6A RNF144B KCNQ3 RBP2 SCAPER SCN11A RCOR1 CEBPB THSD7A TMEM151B PRCD BMP2K DOK6 ANGPT1 SPINK8 SLC18A2 METRN RIMS1 VAV3 PRL PPL ABL1 CLDN20 ECHDC3 SMC1B E2F3 CXCL17 ATP10A DGKI TAOK3 KCMF1 KISS1R ATP8B4 AS3MT PLEKHM2 SHROOM2 SRCAP CASK RETREG1 GNA14 ATG16L1 AOAH KCNH8 CNTNAP3 GPC5 FBXL14 SRSF9 SMAD3 BABAM2 REPS1 INPP5A CEP128 CHSY1 MBD5 DOCK1 SIGLECL1 OTOGL FSCN3 RBP5 CDKL2 C10orf71 TAF2 RTN1 TNS3 POU2F1 PIP4K2A METTL16 UST DYRK1A CDK15 USP47 AP3B1 STK24 CPA6 TCF12 EPHB1 GABPB1 LEF1 CALR3 C7orf25 NEBL ADCY3 HSF5 TANC2 ZNF860 IL22RA2 PARL CDO1 FBXW8 SH3PXD2B WDR44 ATL2 SAP130 TENT2 DTX1 KIAA1549L MICU2 TUBB8 FAM168B NLRP10 VWA8 CDHR2 PPP3R1 P2RY12 LYPD6B NELL1 PRB2 PAPPA SEMA3A CRADD HABP4 NFKB1 GSTT2B PITPNC1 DTNB GAB1 GPRC5D CTNND2 SRXN1 RNF185 PRR16 KANSL1 SAMSN1 ENTPD3 IFI30 PSAT1 CCL24 MDFIC A3GALT2 SHPK ZNF407 ORM1 PDE3B CTLA4 DISP1 FAM186B PDS5A SYNC SPSB1 CCDC39 IGF2R CHPT1 SPINK2 CDC50B SLC7A10 PDE10A NPAS1 MED13L SDCBP2 SLC20A2 AHCYL2 FRYL ZMYM2 ARHGAP24 COMMD7 KCNJ10 LCOR BCAS3 ATRNL1 ZNF782 RMI2 NUP210L RBP4 RNF149 ESYT2 NT5M ARHGEF11 VWDE TMOD1 VEPH1 NCKAP5 SPATA45 ULK4 SPATA9 SLC10A7 NETO1 MAP3K1 CPEB3 TOMM20L STAG1 UBR3 TRIM24 ADAM23 FAP C9orf153 DCAF1 TBC1D14 DENND4C CMTM1 FREM1 PRICKLE4 FCHSD2 C1orf226 PCNX1 USP32 USP9Y PEX14 TRAK1 ZSCAN32 MERTK CCR7 DOCK10 FER ADORA2A EDIL3 KCNH2 CUEDC1 ADAMTS2 RICTOR AP4E1 TAS1R1 JAKMIP3 INO80 ZNF710 PRKD1 EPC2 TRAT1 NAT14 ARFGEF1 ASH1L ATP5PO BRMS1L GRIP2 REEP1 KANSL1L ZNF367 RPS6KA2 PRB1 USH2A NCK2 CCL27 SMO RASGRF2 FAAH2 CPEB4 LCN2 SEL1L3 CYYR1 SUGCT DIS3L2 FGL1 CUL3 MXI1 CFAP100 STEAP1B TACR1 IGFBP2 PDGFC DDR2 ETV4 ADAMTS17 ANKDD1A ZFPM1 C6orf58 CSNK2B WDR37 CTU1 HTR1F MED13 RIPOR2 NOXRED1 TBX15 AOC3 AKT3 GLRX5 TDRD9 PEAK1 ANGPTL7 MMP8 MRAP ARHGAP25 FSIP1 HORMAD2 SH3D19 PGP SLC22A14 OMD ZNF81 FOXO1 SREBF2 PTBP2 SLC26A5 CEBPD UBAC2 PLXDC2 GPR137B MAGI3 DRD3 LOXL1 DLGAP2 ADCY10 PDZD8 FUBP3 GABRR2 FANCM SLC16A6 NTM CFAP53 SLC7A1 RHEX EBF1 FCHO2 PRDM10 ERICH2 CATIP POFUT3 HSD11B2 CHAD ALKBH8 MBTD1 RGPD3 IL34 IQCB1 ARHGEF18 SCO2 ZDHHC2 C2CD5 MAPKAP1 ASAP1 LRRC24 CDC27 SIPA1L1 RNF157 TBC1D22A CLEC2L PCDH19 KHDRBS3 FARS2 ARFGEF2 BCL7C FAM117B LYVE1 SPRY2 ERMP1 MOSMO STARD13 INPP4B NOL10 TAF10 FNDC3A RUMY4 BCL11B STPG2 EHBP1 MZB1 GOLGA8H CMTM4 RAB8B RGPD8 SDC2 GUCA1B RLN3 FKBP5 DOCK3 MAP2K1 VOPP1 PTPRK SUSD1 CPE XKR7 CLEC2A HDAC9 DENND1A IP6K1 WDR20 METTL15 ZNF787 ATXN7L1 ABCC1 BRI3 EFCAB10 EFR3A AFDN STRN CCDC196 TRAPPC9 CMC4 FAM194C AFF1 TEX12 IMPG1 SCLT1 LIPK RBM47
